Gene lists read by software from the paper's tables and supplementary files (Rummagene). Names were converted to human gene symbols, whatever the organism studied; row order is not kept.

Genes (10): CYP2D6, UGT1A1, CYP2C19, TPMT, ABCG2, CYP2C9, NUDT15, CYP2B6, DPYD, SLCO1B1
Column: 41397_2024_338_MOESM1_ESM.xlsx-Sheet1-gene

Genes (45): SLC47A1, CYP24A1, SLC2A9, CYP2C9, CYP11B1, SLC47A2, SLC22A2, CYP2J2, CYP1A2, NR1I2, CYP17A1, CYP2C19, SLC22A12, DPYS, ABCC4, UGT1A8, UGT1A4, ABCC11, CYP2A6, CYP2B6, ABCB4, UGT1A9, CYP21A2, CES1, CYP1B1, NAT1, CYP4A11, UGT1A10, CYP4F2, CYP2D6, TPMT, HNMT, SLC28A3, CYP2C8, FMO3, NAT2, XDH, SLCO1B1, PNMT, CYP3A4, GSTP1, SLC10A2, NR1I3, ABCC2, CYP2A13
Column: 41397_2024_338_MOESM2_ESM.xlsx-Sheet1-Gene

Genes (63): SLC19A1, CACNA1S, HTR3C, GRIK3, MTHFR, SLCO1A2, PPARA, POLA2, RYR1, ITPA, GSTT1, CYP4F2, CHRNA2, OGG1, CFTR, GP1BA, CACNA1H, HTR2A, OPRD1, IL1A, SLCO3A1, ADORA3, CACNA1C, SLC28A3, CYP2C8, SERPINF1, HTR3D, CYP2C19, ABCB11, CYP4F11, PTGS1, PER3, OR2AE1, SCN9A, VKORC1, DRD2, CES1, PON1, CYP2A6, IL17RA, CHRNA5, BRD2, KDR, IL7R, ABCC4, KCNJ11, GPX1, ADA, PTGS2, IL6R, ALDH2, HNF1A, UGT1A10, GRIN3B, HTR3E, SLC22A4, SLCO2B1, CRHR1, ADRB2, SLC28A1, KCNS1, XRCC1, IL17F
Column: 41397_2024_338_MOESM3_ESM.xlsx-Sheet1-gene

Genes (205): TAP1, UGT2B28, CYP3A5, ABCC10, ALDH1A1, GSTM3, GSTA5, NAT2, ABCB1, ABCC12, GPX7, POR, CYP27A1, SLC7A5, ABCA1, ABCB8, CYP3A4, CYP19A1, SLC22A4, GSTA1, SLC29A1, GSTK1, AOX1, ALDH4A1, ABCC9, GSTO1, SULT1B1, ABCB11, UGT1A1, NAT1, SLC27A1, ALDH1A2, SLC22A5, SLCO1B1, GSR, SLC22A15, SLCO2A1, TPMT, UGT2B10, CYP2J2, GSTM1, SLCO6A1, UGT1A10, SLCO2B1, CYP1A1, ARNT, ALDH7A1, UGT1A4, SLC22A2, GSTA4, DPYD, SLC22A1, CYP1B1, SULT1E1, RXRA, SLC15A2, SLC22A11, ALDH3B1, CYP2C8, SLCO1B3, UGT2B4, CYP21A2, SLC2A4, SLC28A1, VDR, CYP39A1, SLCO1C1, PPARD, NR1I2, CYP11A1, ALDH2, UGT1A3, GSTZ1, CYB5R3, EPHX1, ADH5, ABCA4, ALDH8A1, FMO1, UGT2B7, SLC13A1, CYP26A1, CBR3, ABCG1, ALDH3B2, ALDH5A1, SLC16A1, ABCC2, NNMT, CYP2A7, SULT1A2, CYP51A1, GSTA2, SLC15A1, CDA, SLC22A7, EPHX2, FMO4, SLC22A10, ABCC1, SLCO5A1, SULT1C2, CYP11B2, CYP20A1, CYP17A1, FMO3, UGT1A7, CYP1A2, ADH1C, PPARA, GSTA3, CYP24A1, SLC2A5, SLC10A1, CYP2C19, CYP3A43, GSTM2, CBR1, CYP2F1, SLC22A6, CYP2A13, UGT2B11, ALDH3A1, CYP2C18, SLC22A12, GPX2, SLC22A17, ABCC4, UGT2B15, CYP7A1, ABCB6, GPX3, SLC5A6, GSTP1, SLC67A1, UGT1A5, ABCC5, GSTO2, UGT2B17, SLC22A9, SLC7A8, ALDH9A1, SLC28A2, ADH1A, FMO2, ADH1B, ALDH1B1, CYP4F2, SLCO1A2, UGT2A1, CYP3A7, SLC22A3, AHR, GSTT1, VKORC1, ADH6, SLCO3A1, ABCC8, CES2, CYP2D6, SLC28A3, ADH4, CES1, SLC13A2, ABCB4, CYP2E1, SULT2A1, GSTM4, SLC10A2, FMO5, ABCB7, CYP2B6, ALDH6A1, UGT1A8, SLC19A1, GSTT2, G6PD, ALDH1A3, ACE, SLC13A3, SLC22A8, SLC22A13, SLC22A14, ADH7, SLC22A16, NR1I3, CYP11B1, SLCO4A1, GSTM5, CYP2A6, CYP2C9, ABCB5, SLCO4C1, SULT1A1, SLC29A2, ABCG2, ALDH3A2, ABCC6, ABCC11, ABCC3, CYP4B1, CYP4F11, SULT2B1, PPARG, SLC6A6
Column: 41397_2024_338_MOESM4_ESM.xlsx-Sheet1-Gene

Paper: PMC11129946
